Paper: PMC7189315
Gene lists read by software from the paper's tables and supplementary files (Rummagene). Names were converted to human gene symbols, whatever the organism studied; row order is not kept.

Column: SCI2020-4670948.nxml--Surface_markers
Caption: CD108 markers as compared to normoxic hWJSCs (21% O2) and hypoxic hWJSCs (10% O2) (**Table 2**)  Flow cytometric analysis of hWJSC cell surface marker expression level (MFI) cultured in 21% oxygen, 10% oxygen, and 5% oxygenMSC marker expression (MFI)CD73CD90CD105CD108CD146HSC marker expression (MFI)CD14CD19CD34CD45CD117
Genes (9): CD14 CD19 CD34 KIT MCAM NT5E PTPRC SEMA7A THY1
